Paper: PMC13753672 (part 22 of 61)
Source: Rummagene, which extracts columns of genes from supplementary tables. Genes are given as human symbols even where the study used another organism, and not in the table's order.

Column: PTR-40-6154-s001.xlsx-Sheet1-Unnamed_55
Genes (1760): LRRC55, IRF7, IKZF2, FCGRT, OLFML2B, HSF2BP, SAMD10, TFAP2A, COL4A6, COQ8A, LCT, CTDSP1, GDPD3, VGLL4, RARRES2, XPA, CD80, IQANK1, GRPR, ANKRD44, CCDC39, NWD1, CC2D2A, IFITM3, NIBAN1, LRBA, NFKB1, COX20, NHS, PSD4, ANGPT1, NHSL2, KIF5A, ADAMTS10, CDK1, CCDC89, CPEB2, LY6D, TMEM37, CELF2, MIS18BP1, CHST12, PIK3IP1, RFX2, FBXO32, GLT8D2, GCNT3, NUSAP1, STARD10, MRGPRF, PDZK1IP1, COL5A1, CNGA2, MAOB, LDHA, SYNGR4, GANC, TUBA1B, TBC1D10C, SIK1, CNTLN, CCDC92B, HOXD4, TNNC1, SMAD6, PSME1, SELENOH, FZD1, IL17RC, NFIB, MGMT, CD38, MTMR14, LAMA4, EFEMP2, AURKB, TMEM14A, TRABD2B, RYK, PPP1R3C, GJB5, AURKA, MYLK, CASP14, ACADSB, METTL27, GSTM2, SPC24, S100G, PGGHG, FAR1, TST, PCDH18, CPAP, GLIPR2, AKAP13, LRRC4C, CCDC34, P2RX6, STRIP2, SFXN2, SCN7A, COL6A1, SERPINF1, CARNS1, CX3CL1, GAS2L3, LDB3, CRIP1, CTDSP2, PREX2, KMT5C, KRT83, SH3RF2, PAPOLB, BCKDHA, RGS8, CYP7B1, TIMP4, SH3RF3, MCC, EDNRA, EFHC1, ALDOC, ID3, SPATA33, ALDH6A1, CXCL1, ARHGEF15, PCDHB10, PDGFRB, LURAP1L, CITED2, MVK, KIF20B, PLSCR2, AGER, PCDHGA9, CRISPLD2, CFAP100, TBX6, RNASE4, HP, PRSS23, ZBTB16, STX1B, TGFB2, THSD7A, TLCD3B, TSC22D2, CKAP2, POGLUT3, PLCB4, PKDCC, GIPC3, CAMP, PSMB9, BLOC1S1, IGFBP6, MOV10, IQGAP3, CDH2, KCNIP3, H3-3A, KIRREL1, FZD2, SELENOP, COL16A1, SEMA3C, CDC20, IGF2, RCN1, TBC1D8B, SPRY1, SERINC4, ALOX5AP, FBXO31, SMIM1, GLIS3, PMP22, COL8A1, KRT15, FN1, IFI35, SNCG, H2BC18, H1-4, ESCO2, OXCT1, GAMT, DYNC2I2, N4BP2, ADAMTS16, MBP, NPY1R, CTNND1, HMGCS1, GPX1, AKAP12, FBLN5, LAGE3, RIPPLY1, ENO1, JUP, PILRA, FBXO36, ANAPC13, GTSE1, PDGFRL, PAQR8, ZHX1, IL1RN, DCLK1, STARD4, FBXW9, CTXN1, THY1, IGF1, TLR3, TCF19, B3GNT9, TGFBR3L, CIP2A, GPC3, SEMA3B, CENPF, NXF3, CERS4, DMPK, CCDC152, MIIP, PLCB1, USP2, PPM1H, KYAT3, YDJC, STEAP4, ARID5B, MFAP5, KIF2C, KIF15, SORBS1, RGS2, NEK8, C8G, FKBP1B, KIF20A, PARPBP, FAS, WDR5B, VNN1, CCNG2, AFAP1L2, SORBS3, KAZALD1, HOXD3, MKNK2, VIM, SFRP2, MT-ND4, MIGA1, KNTC1, TEAD3, CCPG1, KRT19, PLEKHA2, GNAT2, MBLAC2, CXCL5, NOTCH1, IDH1, MAP3K14, FHL1, MSRA, CFAP46, THBS3, PTX3, SORCS1, CARD6, RCBTB2, ADAMTS12, EMC9, COMP, TAP1, CCN4, IZUMO4, CDC25C, THBS2, SSBP2, SLC5A9, NUDT16, LANCL2, GDPD5, SPATA2L, RINL, PIK3R1, CORO2B, MYADM, RAB32, ECT2, MED16, CAVIN3, LYPLAL1, SLC16A3, ACY3, PCDHGB4, STIM1, VDR, RRAS, MGP, PSTPIP1, DNM3, ZCCHC3, HERC3, ZFAND4, LRRC32, HRCT1, TTK, MUTYH, PRELP, VCAM1, BOC, RCN3, DLX1, S1PR3, CEP55, INKA2, PCDHGB6, H2BC4, MT-ATP6, ITGA1, GADD45G, NUGGC, ARMC2, VSIG10, NRBP2, PLAC8, CCNB2, MASP1, ASPA, FZD8, SQLE, NMI, AP1S2, RTL8A, CRYL1, CDKN2D, PDE3B, ADAM10, FBLN2, PLEKHG4, TMSB10, UPK3BL1, SLC29A1, FBN1, CXXC4, SSPN, EIF2A, LLGL2, NCALD, NHSL1, CDON, SPATS1, KALRN, STON1, ATG16L2, NCAPD2, KCND1, CEP89, PMVK, PBX1, MAPK8IP1, SMOC2, CLU, BNIP3L, BMF, RXRA, HDAC7, MSRB3, ABLIM1, SSBP3, GYPC, EFCAB3, MEGF6, CCND3, PSMB10, MMAB, LCA5L, BBC3, OSCP1, GALNT18, KIF14, HSPB2, TAGLN, GAB3, ARHGEF17, PI16, FGD2, GLRX, SUGCT, FERMT2, PORCN, SMIM40, PID1, HSPG2, CACNA1G, KLHL10, CDNF, TMEM53, PHEX, PPP1R12B, PAPSS2, PARP9, ATL3, ABCD1, PML, CXCL17, SERPINH1, GBP2, SLC25A45, NUAK2, KATNAL2, PHYHD1, ARHGEF19, ZHX3, CIB2, CAPN6, GAS2, NR2F2, FST, LGALS9, ATL1, ECSCR, PER3, GPC4, CKAP2L, CRELD1, ACTG2, PPM1K, TRPV2, SMARCA1, BBS9, DSCC1, GPHA2, COL1A2, ACCS, MEIOB, TCEA3, P4HTM, MACROH2A2, PCDH19, NFATC2, H4C11, NAB2, MACROD1, KIF26B, PTCH1, CDH11, SESN1, SPON1, METTL21A, G2E3, SMC4, CDKN3, GRK5, ACOT11, IFITM1, CFP, CDO1, CYGB, EDN1, GNAI2, NR3C1, VEGFD, TMEM278, ZNF423, A4GALT, MICALL2, WNT10B, P4HA1, PDE8B, ECE2, SLC26A2, SLC12A2, TRERF1, OPLAH, FAT1, TNNT3, APLN, ARHGEF9, PLK1, NPAS3, H4C8, SEMA3F, ITIH4, BNC2, TENT5B, DLGAP5, MAGI3, SELENOW, GPSM1, LRRC75B, SAMHD1, PARP16, SEPTIN4, C1QTNF6, RPGRIP1L, FHL2, ASPN, COL2A1, TRMT2B, CPLANE2, C1QTNF1, ENPP3, ANKRD37, DCST1, FAM110A, PDK1, NFIA, RADIL, RACGAP1, LNX1, WFDC12, H1-3, ZGRF1, CATSPER2, MZF1, CP, NET1, ZFHX4, H3C14, PELI2, PNRC1, POSTN, P4HA3, ARVCF, CAPN5, LOXL2, SPARCL1, NDUFV3, MUSTN1, CALCOCO1, ZAN, CLVS1, EFCAB11, ARHGEF10, SNED1, OBSL1, SLC25A23, PROB1, PLXNB1, NSDHL, P2RX7, BCL9L, ARHGAP23, GRIA1, CRIM1, ACACB, ADGRE5, EVI5L, TCP11L2, HOXA2, NOTCH3, FGF23, OLFML3, VEPH1, MAGED2, TMEM175, CLDN19, PPA2, ZC2HC1A, MAB21L1, PRRX2, LYNX1, DYNC2LI1, IL6R, AIPL1, ADAMTSL2, ESPL1, GADD45B, COL27A1, KIF23, HEXIM2, H2AX, MICAL1, ACTN3, CREB3L1, FOLR1, TLR6, KCTD14, KLF6, TUBA1A, TLR7, ING4, CLDN9, PDLIM5, PRSS53, CD46, GBP6, DZIP3, MT-ND5, TUBB2A, TBC1D9, ITGB4, NR2F6, ANP32A, PLEKHH2, SFXN4, MBNL1, IGF1R, RDH10, DEPP1, SESN3, VGLL3, SGO1, RHBDF2, COL1A1, IL16, SULT1A1, BPHL, IL6, FAM227A, SPAG6, ASS1, KRCC1, PPL, TLR2, ADGRA2, TRIM21, MCCC2, HIC1, DRC2, GJA5, HMGB2, LPIN1, WRN, PRSS27, SHROOM3, NOD1, BCO2, SSC4D, XAF1, FDPS, MAB21L3, IRS1, ZBP1, TTYH3, EMX2, PRRX1, NYNRIN, SYT13, ALPK1, DNAAF3, PRR5L, COL5A2, GBP4, KIFC1, SACK1D, SUSD2, TNNI3, HMMR, TTC28, SNTA1, KLHDC8B, GSTT1, CELF5, H4C9, RGMA, TFDP2, PDK2, SVIL, CPLX2, IFT74, SCUBE3, IER5L, COL4A5, SCARA3, RNF207, ZNF414, COL3A1, INPP1, KIF18B, ABHD14B, PCYT2, HOXA6, LPAR4, DGLUCY, PARVA, PRICKLE1, CREB3L2, EGLN1, VKORC1, NCKAP5, IL18, RASGRP3, TXNIP, CCDC28B, BIRC3, SNAPIN, UBTD2, MCEE, ULBP1, PYROXD2, YPEL4, SELENOM, PAXX, CYB5A, TMTC1, HACL1, ZFPM2, LRRCC1, OSGEP, KLF12, TROAP, CASP7, NAALADL1, IL3RA, CCDC80, TACC3, SLC8A1, MID1, AFF3, DPEP1, LRRC17, WNT6, CDKN1B, NPR3, DDX60, CCL8, ANXA8, SLC35G2, KCNJ15, RGL1, ROR1, NEIL3, WT1, RNASEL, WDR6, MMP19, RTL8C, CHD3, CCDC148, SH2D3C, TRIM65, EPM2A, MUC2, TNFRSF25, ABI3BP, MKI67, PCLAF, PRADC1, GLT8D1, GPC6, PDGFC, PFKL, ADAM12, CYP39A1, SPTBN1, H1-0, ILK, SYN3, FXYD1, IFI44, TRPV1, MX1, FOXM1, PRELID2, OSR2, HMGN3, TCTA, IQSEC2, PXMP4, NEXN, ATP6V1G2, HDC, ADAMTS2, NEU3, DGKI, CCDC102A, CCDC18, LTBP2, SCARA5, RILPL2, S100A4, B3GALNT1, FGFBP3, RNF150, KANK2, DPYSL3, CCN2, PPBP, VAMP2, TCP11X2, OPN1SW, ARL6IP5, KDM4B, IL15RA, NEMP2, PRR33, NTRK3, RBP2, LRRC46, SNAPC5, YPEL1, FAM161A, SLC38A6, FAM43A, SPMIP7, SFMBT2, C4B, PVRIG, H2BC8, SCN10A, GATD3, EBF1, ARHGAP20, RND3, MXRA7, OSR1, TMEM184A, TRAPPC6A, FAM114A1, BCL11B, SPATA9, UNC13C, ACAT1, COPZ2, PDE7A, IRF9, NME4, SKI, SERPINA9, RAB3D, CAVIN2, EPB41L4B, SAT2, SMCO3, EEIG2, EMILIN1, IL1R1, IDI1, PRUNE2, PBX4, SNX18, RBMS3, TOP2B, TIPE1, TAF9B, DIPK2A, PTMS, HIVEP3, TMEM35B, TRIL, RNF144A, ANO1, CENPL, MTUS1, BTD, NUMA1, HTRA4, MXD4, ARAP1, MAF, PRR11, TAFA2, PABIR2, FKBP7, SOD3, MT-ND4L, JADE2, STARD13, DTX3L, BUB1B, ARRDC1, PHETA2, THPO, SLC9A9, XXYLT1, TMEM204, DYRK1B, NEGR1, CNGB1, KIZ, SLC2A13, AMOT, ANKRD55, INCA1, FBXO5, LEKR1, BAIAP2, AACS, INHBB, LXN, SP100, CAV1, SYNPO, SERTAD3, PSRC1, LFNG, RBM3, ID2, ITGA2B, ATOSA, WDR13, RECK, FLT3LG, PGK1, GPX7, LY6S, TBX15, NCAPH, NR1D1, TMEM220, AOX1, EIF4B, CUBN, B3GNT8, PPP3CA, GPR4, LIFR, CYB561, FGFR2, MAGED1, INPP5K, LGALS2, KIF4A, HYKK, ITGB5, ANXA1, CLN6, FAM171A2, NRP1, PKP2, PLAC1, ULK2, MXD3, GLIS2, NOL3, NEK2, PNP, PAQR4, THBS1, JPT1, MRAS, ETFBKMT, H2AC25, TGFBR2, CDC42EP2, LPCAT2, WDR27, NUAK1, HEY1, STAT5B, PDP1, RORC, KLHL23, GPSM3, NCAM1, LOXL1, TCF7, RAB30, CCNB1, CBX7, USP18, H2BC9, LMOD1, NACC2, R3HCC1, SSBP4, TANGO2, EHD2, FNDC1, ADAMTS1, WDPCP, STRA6, BNIP3, NUF2, XKR5, CENPK, GALNT15, GDPD2, SHCBP1, PDE4D, COLQ, HMGB3, HSPA12A, ANXA6, UROC1, FAM20A, RTL1, CD248, PEG3, PKNOX2, MAML2, BICDL1, CLDN2, JADE1, PNLDC1, DCN, CNIH2, DHX58, CCDC183, ACVRL1, PRC1, AGT, MAN2A1, GBP3, TIGD5, DCHS1, KRT13, EMC2, STAT2, ATP8B2, GPR173, HJURP, PHYH, ZKSCAN4, H3C15, PHYHIPL, OXLD1, LSP1, SMARCA2, TGFB1I1, BAHCC1, ABCC3, EPHB3, ARHGEF28, SGCE, ESYT3, FABP5, ANKLE1, TNMD, TTC38, DNAJB13, CAPNS2, NPAS4, VAX2, GGT6, FNDC7, CTSO, CAPS2, MAT2B, GSTM1, EPB41L2, CAVIN1, CD109, TM6SF1, PLEKHG2, EFR3B, DLK1, GPR162, ISM1, S100A10, SLC16A4, GNG2, TCF7L2, IGFBP7, SRR, EPB41L4A, PER1, DLC1, STAP2, HMGCR, GRK1, PIK3C2B, EPB41L3, GP1BB, GXYLT2, SERTAD4, CLEC11A, HAS2, NPNT, PXDN, RHOBTB3, RAB36, MPST, RASSF4, SORBS2, ABCA4, ORAI3, LGALSL, DOCK1, CENPX, MN1, PTGES3L, RASL11A, CCDC191, DYNLL1, CUL7, PTBP2, SULT6B1, TOB1, PEAR1, FRAS1, TNFAIP6, NME3, MELK, CPED1, TNFSF13, SPA17, KLHDC8A, ARHGEF25, FAT4, MYL6, CFAP69, ORM1, ARSG, PDPR, CDCA3, NAALAD2, LDB1, MEDAG, KRT7, FAM168A, OMD, PDGFB, RSU1, F8, PCDHB12, MEIS1, MTO1, ABCA9, GLUD1, ANKRD13D, HSD17B14, GAB1, PLPP3, SH3D19, ITGB3BP, TERF1, IFITM2, BBS1, KCTD21, FANCA, ADD1, KNSTRN, ITGA11, TRIM59, SUSD6, TOR1AIP1, VEGFC, UPP2, NGLY1, WNK4, NENF, P3H3, ARHGEF39, CCN5, MT-ND6, FMOD, SVEP1, TZMP1, TOMT, EVA1B, FSTL1, SV2A, PLEKHF1, RBM43, STAT1, FAM162A, MSX1, OAS2, PITPNM3, PCDHGA6, E2F7, GLI3, XRRA1, ZCCHC24, ADARB1, MXRA8, PCDHGA2, GARIN1B, PCYT1B, CKS2, MORN2, ALDH3A1, ZMAT1, PTOV1, PSMB8, AJM1, APOL6, MEIS2, MINDY2, ARRB1, ORM2, MTSS1, IL6ST, MYLIP, AQP1, TADA1, APLP2, ARHGAP19, CLDN15, FOXC1, TCF4, CROCC2, NARF, RDH5, DPT, SCN2A, PAWR, PCDHB9, TRPM6, SAMD14, MAP2K6, TMEM176B, TPX2, GJC2, NREP, HDAC10, SLC15A3, BACH2, CPQ, IRF5, RIGI, AK3, SFXN3, FKBP14, S100A11, PAPPA2, CACNA1A, ITGBL1, CDKN2C, KNL1, ISLR, H2BC6, PPIC, SCRN1, SMAD9, AP3B2, UBQLN2, MARVELD1, ABCA1, DCXR, ZFTA, S100A13, SKIDA1, SSC5D, PKIA, NNT, PCDHGB1, WNT2B, H3-5, BICC1, LCTL, ADAM22, DEPDC1, SMIM19, MCAM, ARHGAP18, CHPT1, ACTA2, HIPK4, ITPKB, NDRG1, NFIX, MTRFR, CBLN3, SERF2, ZMIZ1, DOC2A, SLC35F3, ITIH2, ARHGAP10, CCDC159, BMP1, RIN2, PLAT, CFB, EVC, GPRIN3, CD33, LYPD6B, TEP1, CIRBP, BBS10, PHACTR1, PDLIM2, DOK2, TOP2A, SARDH, TG, OIP5, EBF3, TLE2, CYP2S1, TREX1, CALHM5, SYNPO2, GPR75, ADAMTS5, LRCH2, ARHGAP11A, UNC13B, SLC46A3, KCNN3, RGS4, SKA3, TNS2, ENAH, CCDC169, ATP6V0A4, AKAP7, MT-ND2, SIX5, XKRX, SLC1A3, GPER1, CDC42EP4, ME3, PHIP, HINT3, TPI1, FMO5, INHA, KLHL33, DBT, PMEL, RAB40B, SYNM, RHOJ, TRAFD1, TNRC18, JAK3, CCDC74A, PIPOX, STX11, MMP9, CSRP1, TNR, PRDM11, NEDD4, ARSJ, TRIM6, TMPRSS6, TUBB, SLC7A3, ARHGAP28, NDN, ELOVL6, PRRG1, MMP2, DEK, NANOG, ACTA1, PFKFB3, NOL4L, GRK4, GLIPR1, TPM1, FOXRED2, DBP, HACD4, SOX11, TGFBI, VMAC, TRIB2, GAS6, CEP112, TET1, ZC4H2, ALDH1A1, TICAM1, LRP2BP, ATXN7L1, FAM13C, LASP1, COL6A2, TMEM107, EPHA4, CCDC122, APP, CLK1, DZANK1, THRA, TBXA2R, S100A1, SOCS3, SCARF2, NMRAL1, PCDHGA3, CCDC28A, RTP4, UBE2C, BST1, LOX, ITSN1, TMEM140, NHERF2, RBL2, FBXL22, CXXC5, APOD, PLTP, LRR1, SPARC, UBE2L6, ADCY1, CTDSPL, ARRDC3, PTGFR, WNT4, RRM1, DIAPH3, FUZ, KIF22, PCDHGA4, SPATA24, PTK2B, RAB11FIP2, TAPBP, KIF11, SEC16B, TCF7L1, HDGFL3, LIG1, VSIR, STYK1, PLCD1, FARP1, ENG, CLYBL, RAB13, RAB3IL1, CCNA2, GPR85, TSHZ3, FXYD3, EPHX2, RGS5, SIVA1, TLR1, RBMS2, TRIM68, CIT, IGLON5, OAZ3, CISH, CSAD, PHLDA3, PTGER1, PRKN, MASTL, LBP, ANLN, UBA7, FAM135B, ZFP36L1, RASL11B, CLEC2D, TSPAN32, ABCD2, VCL, GPR153, FGF7, PALLD, MMP28, FSCN1, AKNAD1, RERG, COL12A1, FBLN1, PIF1, CMPK2, PIMREG, FMR1, S100A16, ZBED3, TBX18, ANGPT4, LGI4, STEAP2, PALM3, MTERF2, GMDS, CYP1B1, CHRD, MYO18A, APBA1, BIRC5, DIRAS2, EPHX1, MYL4, FAM53B, DAG1, PHF19, GPR88, GNAQ, HSD11B1, FILIP1L, PCMTD2, GPR146, MSRB2, MYORG, IRF1, GBGT1, OGN, CXCL12, ABCG2, CCL11, DRAM1, FOXO6, EPAS1, ASAP3, SERPING1, HMGN2, TMEM17, PPP1R1B, RGS11, MX2, POLR3GL, MT-ND3, CCL17, ADHFE1, LMO4, ZBTB8A, ATP2B4, ANXA9, RNF135, PCOLCE, ZBTB4, PDCD4, MAP2, AMOTL2, NMRK1, SPON2, PCDHGA12, ANG, PEG10, FAM110B, LRRC56, TMEM191C, TMEM119, TSPO, H2AC6, VWA5A, MRC2, PYGO1, PDE4B, UHRF1, ARHGAP29, RALGDS, MGST3, CDCA8, SIAE, PTTG1, PCDHB8, ATOH8, ADGRD1, HTRA3, AOC3, FZD5, HSPA2, CCL20, S1PR1, SLC25A24, SYT12, SCD5, IRGM, RNF122, EPHB6, TSPYL4, KAT2B, TGFB3, H1-2, PTN, PEX11G, FAM107A, RFX5, KRT17, ATP1B2, NTN3, BTBD2, UPK3B, PDE1C, NDC80, MPP7, WDR19, ADAM33, LRPAP1, PHKA2, FMN1, MOSPD3, TM7SF2, TESMIN, NLRP2, ZFP41, BCOR, UBD, FAM221B, CRPPA, CASP12, CDC42EP1, WDR72, TDRKH, NCK2, SETBP1, KIRREL3, HGF, STMN1, RTL5, PSD3, GLP2R, MAPT, PTPRF, GGT7, RBM20, REXO2, AHDC1, TFPI, RNF125, TLN2, FAM229B, CEP128, FECH, CFAP210, ASPM, ZBTB20, COL11A1, CLIP4, C3, ADGRB2, CALML4, SKA2, POC1A, CHN2, NOXO1, GBP7, CYB5R3, DHRS4, CYP11B1, FOXO3, ACADM, LMNA, YPEL2, MYL9, CDCA2, DRAXIN, TRIQK, ADAMTS9, FNDC10, LAMB2, PLEKHA4, SPC25, DDO, TUSC1, F3, MTURN, TSPAN17, C1RL, TUBB2B, CMC4, DCHS2, TNFRSF18, TCTN2, TMEM44, AAMDC, CCDC8, DECR2, DLK2, ITM2B, CENPM, NRM, KIF18A, CCDC17, TRIM7, CPEB3, IRAG1, AZIN2, GULP1, SH3BP5, SLC4A4, NOX4, PRCD, APBB1, ESR2, FAM124A, AGBL3, NFATC4, SAPCD2, CENPP, LYSMD4, TMEM176A, PGBD1, TMEM223, DEPDC1B, SULF2, PRDX4, COL28A1, ADAM23, PCCB, H4C14, CENPA, SH3BGRL, LMNB1, SPOCD1, VCAN, SLIT3, RBMX, GALNT9, ANKRD35, WNT5A, KCTD7, GM2A, FHOD3, ADGRL2, LRRIQ3, MTCH1, SLC18A1, PARM1, IDS, GNG11, GLI2, ZMYND15, ADAMTS15, HSPA12B, SLC6A7, GHR, RASSF2, SPIB, RNASE10, ADAMTS6, CDHR1, TNFSF12, LDHB, PLXNB3, RIN3, CCNG1, PARP12, RUNX1T1, CENPE, H2AZ2, ABHD18, MARCKS, RAB7B, ATF5, SLC39A13, SYNC, MFAP4, AMIGO2, HOXA3, CEP70, CNN2, PARP14, LPL, FIGNL2, SAMD9L, PRR22, MTCP1, MT-ND1, MT-ATP8, TMC4, SH3BP4, DRP2, AHR, LAMB3, BGN, TNFRSF14, GAS1, TRMU

Column: PTR-40-6154-s001.xlsx-Sheet1-Unnamed_56
Genes (1644): NUP93, HTATIP2, GNMT, MRPS10, HSCB, IFITM10, BTBD10, TSPAN12, HAVCR2, CNBD2, IFRD2, EGR3, TECTA, PLEKHH1, DCTD, TPT1, B4GALT7, BRI3, MMD, ALPL, MICU1, PDPN, QTRT1, RRAGC, TMEM132A, NCBP1, COMTD1, INAVA, THOC5, NOP2, RRP15, MRI1, SYT7, TLE1, GLYAT, INPP5A, CLUH, ABCA5, SCAMP3, HBEGF, LEPROTL1, SEMA4B, LRRFIP2, LAYN, NDUFAF4, LEMD2, MYDGF, OGDH, ZC3H3, GET3, TENT4B, CCL5, COL7A1, PWP1, SRXN1, RDH13, CCN1, ETV5, TECPR1, PTP4A1, SLC20A1, HYAL1, JAG2, LCP2, NIP7, CIMAP1C, ABLIM2, IL4R, MSLN, NUDT14, ECEL1, ENTPD6, ABHD12, MRPL22, POP5, ADGRF5, NEIL1, PRKRIP1, TNFRSF4, SMYD3, AZIN1, SCRIB, CDH23, LCK, UBE2F, TRNP1, CDR2, HGSNAT, PPP1R15A, FMNL3, GPN2, IPMK, TMEM151A, FAM171B, BOLA1, PCGF6, ASCC2, SETD6, NPC1L1, LAP3, SLC66A1, ALPI, ACOT13, DUS1L, STARD3NL, ANGEL1, PSMD8, COPRS, ACP6, PDCD2, ABCF2, TEX2, TSLIG3C, TRMT61A, PDGFA, SPRED2, CSPG4, DNAJC22, NFKBIL1, ZMYND19, TGIF1, FTL, PFN2, TOM1, RAB11FIP5, GCLM, WDR73, UBL3, ANGPTL6, FNDC9, HAX1, HOXB4, CHD7, DDI2, PRKX, IGSF8, PTGES2, MRPL52, APBA3, TCF23, ZBTB21, PHB1, EML2, ARHGAP24, BNIP5, ARFGEF2, CCDC107, SDAD1, TIPARP, ATF6B, TRAF1, OLFM1, RALGPS2, SLC5A6, LRP10, OLR1, ELFN1, CELSR1, HGH1, MTMR10, SEC23B, LSMEM1, ORAI2, GPD2, PSMB5, DPP7, POLR2C, ACSL1, TMX2, HIVEP2, FASTKD3, NKAIN1, APOE, SLC52A2, ATF4, DLGAP2, ITGA8, TMEM11, TALDO1, SLC39A6, ITPRIPL2, SERAC1, SDCBP2, TIMM8B, SLC61A1, ALG3, ECSIT, GALM, CRCP, UQCRQ, ACKR5, SLC25A28, GPR137, CCNE1, ITGB1BP1, TNPO2, SLC38A7, COX10, BPGM, RNF157, TMEFF1, EXOSC1, CLCN7, BCCIP, GNG8, VOPP1, XYLB, ABCC2, ABHD6, IGFBP4, HS1BP3, POLR2E, EIF1AD, BTC, NR1D1, MIPOL1, HEXA, EZR, LYAR, FXR2, KDSR, EIF3G, SGTB, YKT6, GGA2, CISD1, NME1, NFKBIB, RCC1, PISD, TBC1D2, PRRG4, BAX, DHX30, GTF2IRD1, RUSC2, CIB1, SEC22C, DENND2D, LRRC8C, TM4SF1, HSPBAP1, NR4A1, CMSS1, LRRC8D, TSPAN9, UNG, PRPS1, WIPI2, HCCS, DIP2C, TMEM256, RPTOR, CITED1, PUS1, SEMA5A, AARS1, CHST11, EIF2B3, GRWD1, ALG2, GRHL2, ATP6V1G1, DIS3L2, TTC39C, HMOX1, FKBP11, PSPH, MROH1, TMEM147, TRIM66, IRS2, PSMD4, RNF19B, EIF3D, BOK, TUBA4A, NOC4L, USP50, PLEKHB2, GLMP, LIPG, PTPN5, BCL2L1, FER1L5, FMNL1, FSD1, UTP18, PLA2G12A, GSTO1, DTX4, DUSP4, CRABP2, TSPAN18, GRINA, PPA1, MAMLD1, PHGDH, PRPSAP1, NIBAN2, PRELID3B, NQO1, NAT9, TPRA1, POLD4, SLC35F1, ATF3, RBPJ, MRPL38, MOCOS, GRPEL2, PRTG, ERCC8, CYB5R1, KCMF1, NPC1, ATP10D, SOAT1, DNAJC2, TTLL11, SLC12A9, PLEKHM2, ALKBH2, HSD17B8, CHRDL1, CDT1, TRMT6, LINS1, RPN1, RAB3IP, DUSP1, GHITM, GTPBP2, FARSA, KANSL2, TAMALIN, IL1A, TMEM60, POLR2H, ACAA2, SMOX, PGS1, RASA4, KRT8, FAM241A, CARD14, LAMA3, PLK3, BFSP1, SH3BP2, GDPD1, SINHCAF, PLB1, RABGGTA, TARS2, BID, NCKIPSD, VASH2, TMEM192, GLRX5, DNPH1, GDA, CRY1, FOSB, MTHFD2, FOS, CD274, ORC2, INTS11, PLD3, GAK, EXTL1, SLC48A1, CD63, CREG1, MAFF, PIAS4, RSAD2, FRMD4A, LDLRAD3, SLC16A13, UTP14A, SHANK2, POU2F2, RENBP, PATL1, ALAS1, ARPC5L, WDR7, HSD3B7, RAB5IF, ABTB2, TOR2A, ITGB2, ESD, RAMP3, WDR12, NDFIP2, MEP1A, SBSN, PDCD2L, ELOVL4, AMFR, LGR6, RNH1, F5, RBPMS2, ADRM1, PTPRU, TBKBP1, BAMBI, APRT, RPS19BP1, TAF7L, ROGDI, SLC6A8, GPRC5A, STN1, ZSWIM1, WARS1, PHC2, RBM38, CCDC86, MRM3, SLC40A1, SGPL1, NOP16, CTSZ, FITM2, DNMT3L, CD40, WDR70, PLCB2, DOT1L, GSDME, MCTS2, MTMR3, SFXN5, SGMS2, EPPK1, MEGF10, ITGB7, SRPK1, SHMT1, NAA25, TRMT61B, COX5A, SLC68A1, BRI3BP, CTSD, CDR2L, MRPS18A, HMGXB3, NAAA, MIEF2, DGAT2, TRIM29, SRPRB, DNAJB11, DDX21, GAB2, SLCO4A1, ARC, SERP1, PNKP, OGG1, RELT, ETV4, CD24, PLEKHA1, GALNS, LTA, PARVB, PVR, TIMMDC1, TNFRSF21, FAM20C, PLP1, PRAG1, HAL, FARSB, ALAD, TMA16, SLC12A8, ZDHHC18, DHTKD1, ZMYND10, SELP, TAF5L, ATP8B4, SLC26A6, PSMC5, EAF1, KRT6A, WDR74, PTGS2, CDC34, ATP6V1H, TIMM50, ENDOG, FOSL1, NEDD4L, SLC43A3, NSUN2, CCNO, ATP1A3, CNDP2, NAV2, PPRC1, CHCHD4, CYTH4, RWDD2A, RELL2, EFL1, PFDN2, ARID5A, MMP3, FEZ1, NOL10, OSTM1, AARS2, ETS2, VPS11, NIPAL3, STEAP1, CREB3L3, MCU, DCAF15, PPDPF, SERPINB2, IRAK2, DPY19L1, ARL8A, MDN1, LETM1, F8A1, CNKSR1, PUSL1, SCO2, RRAGA, PARVG, NIPAL1, ATP13A4, FLRT3, HTRA1, OTOG, RPP14, TOR4A, RND1, TRIM37, FASTKD4, RHOC, QSOX2, WDR4, KRT14, IMP3, CTSK, GOT2, ACSL6, EEF1E1, MRPS34, NECAP1, BUD23, PPEF2, SLC26A11, EPB41, SPRED3, TIMM13, DHX37, FZD4, MYH11, COX6A2, GBA1, SLC37A2, RGS16, WFS1, FAF1, PLBD2, ARHGEF4, MDH2, MTFR1L, KAT8, ASGR1, TTLL1, ATP6AP2, ENPP5, RELB, TRIM36, PIEZO2, UNC45A, GSTA4, PDE2A, RAD51C, CCBE1, LSM11, ARG2, RNF149, SQOR, DUSP12, ATP6V0A2, FNIP2, MTCL1, VWF, NUDT9, UCHL3, NAPB, XPNPEP2, SPNS1, ALG1, TMEM248, GCN1, FNDC4, NAF1, AFG2A, RANGAP1, ZFPM1, CCDC124, GFRA1, RBM19, CYCS, NAV3, ANKS1A, ANKRD61, SLC25A5, HOMER1, UBASH3B, SLC22A4, AHCY, MEAK7, ORAI1, DENR, EPG5, DGKH, PALS2, HOMER3, CHD5, SURF6, NOC2L, MAP3K9, IVL, AKIRIN1, NOP56, PTPRE, RRS1, PPARGC1B, SHKBP1, CBR3, TTC12, VAV3, ADAM19, CLN8, NLE1, NGEF, STOM, MTM1, PLEKHG6, GPS1, LCN2, MCUB, RAB33A, NAGPA, DCBLD1, AMPD2, CPOX, TMEM184B, STX3, NDUFAF6, STC2, DNASE2, SLC39A2, SLC39A4, NOS2, ITPRIP, HR, ANGPTL4, URB1, TACC2, SLC46A1, EMILIN2, LRP4, MYOF, SMURF1, DOHH, DHX34, SLC17A5, RMP64, MYBBP1A, TRIM69, PPT2, SIAH2, SLC27A1, CDK18, BDKRB2, KLF5, BHLHE40, CTSW, BTG3, FCSK, DDX27, LPIN3, GPR137B, NFATC2IP, CEBPB, KCNMA1, CRYAB, PTGS1, DNAJA3, SSTR5, VGF, ADAMTS7, CHKA, SOAT2, MFSD2A, ABR, PARD6B, MAD1L1, EIF3B, RNASEK, KLHL21, GRK2, NLRC5, DNER, PEX14, SERPINB10, GPN1, EXPH5, SPG21, PRSS35, GLA, ADGRA3, PRDX1, ABCD4, GAREM2, ANKRD33B, PEX16, MYCL, ATG9B, CBR1, ABHD1, IPO4, PNPLA2, CSF1R, POLR3A, CERS2, PRMT7, CCDC22, SCARB2, PLOD3, ATP1A1, DGKD, SLC25A19, CCDC85B, ALOXE3, GNPTG, LGMN, AVIL, GREM1, CERS1, SRP68, HECW2, RPS6KA1, WDR55, SGF29, ERCC1, SPRY2, TYMP, MARCHF10, NCS1, TMEM160, DRC9, GSTA5, HDAC4, STBD1, TOMM40, MIER2, PPARG, CEP43, ZCCHC4, AMDHD2, CRACD, STX8, NXPH4, KLK6, PRR18, PARL, ZDHHC14, PSMD2, GRPEL1, SORCS2, BDKRB1, TXNRD3, AKNA, MOK, MVB12A, PPARD, GPT2, EXOSC4, CD68, SLC19A1, PYCR2, CCDC40, FOXF2, CDCP1, TCOF1, TMEM150A, NIF3L1, PFAS, HKDC1, SLC4A8, PTPRN, UQCC2, ALDH18A1, UBAC2, MCCC1, PRXL2A, METRNL, LRRFIP1, ABCB9, LONRF1, CDH17, TENT5C, NARS1, LMTK3, CALR3, PRDX6, TINF2, TMEM201, RASGEF1B, DUSP2, MSH3, PFDN4, DMKN, EEIG1, MRPL2, MTLN, PDZD7, DDIT3, GSTA2, TES, MAK16, KAT14, CREB5, RAP1GAP2, PARD6A, PLEKHM1, ANPEP, CD53, MMP10, KLF10, ENKD1, TIGAR, ARHGAP22, LARP1B, SLC11A2, TMEM202, RARS1, VMA12, NXPH3, SLC1A7, FXYD5, FAM220A, CNBP, TAF10, KCNH1, ITGA7, GNS, BCAT1, PLEKHS1, GRN, ERC2, PIP5K1B, DDX18, SLC45A3, CYC1, PHLDA1, CNPY3, DUSP9, WHRN, DAGLA, FTH1, FGF21, PDLIM1, UTP4, FGFR3, ODC1, CD300LB, CEP78, NUBP1, MFGE8, CARS1, IL12RB1, TIGIT, FUCA2, METTL22, DPH2, AIG1, ATF1, MAP2K2, PTPN21, FGFR1, IL18R1, KRT80, LYSET, ZPR1, TGM3, ADSS1, ZBTB17, LIF, GNPDA1, USP39, TOMM20, ZNF697, ALS2CL, P2RY2, CAD, PSMC4, MEX3B, MAFG, C2CD2L, SMCR8, NECTIN1, DEPDC7, ASTN2, RAB20, CRELD2, SLC16A10, TIMM23, MAFK, CSF3, ST6GALNAC4, RIPK3, OTUB2, ADH5, SERPINI1, ENTPD5, HELQ, HYOU1, AHI1, SEC13, TAGAP, PFKFB4, PTRH1, PCNX1, LTV1, TIMM10, GEMIN5, ERO1B, SHQ1, THBD, USP31, UBTD1, PLEKHO1, SAT1, COQ10B, TMEM268, SLC11A1, SLC16A11, BCL2L15, KLK10, GRIN3A, TBCB, SAMD8, LIG4, MRPS18B, SLC3A2, COL18A1, TRMT1, STXBP1, DOK7, NHP2, PRPF4, COTL1, MANBA, EVA1C, KCTD4, CPT1B, AXL, TMEM179, MED10, CCR1, NMT1, QDPR, CLBA1, PFDN1, CDSN, AMPD3, UAP1L1, SLC16A1, LEF1, LRP2, TTLL7, ABTB3, OIT3, METTL13, HIPK1, GPR149, CSF2, ANKRD9, RNF183, PRR7, STRBP, MLX, SPRYD7, RNF32, CNGA3, SLC4A7, DUSP5, MTBP, MCM2, YPEL5, RAB43, IGSF9B, LONP1, EEPD1, CDH24, PI4K2B, NOA1, TMEM81, CLPTM1L, GADD45A, CSDC2, FRRS1, AARSD1, SLPI, TEDC2, ATP6V0E2, CD44, TDP1, GPAT3, NUCB1, EXOG, GAA, QRSL1, FAAH, MFSD11, NEO1, MFSD1, RTN4IP1, SLC1A2, ATP6V1C1, XPO5, SHTN1, NAPRT, TPST2, EFHD2, RAB15, GPR84, BLVRB, HEXB, INSL6, DUSP16, SRC, MTRR, LRP12, CTDP1, DDX54, MRPL16, NAPSA, DDX31, ATP6V1D, SLC20A2, MITF, CTSB, SNX11, ZC3H8, MYO10, PLET1, FDXR, B3GNT2, PPM1G, MAPK6, PPIP5K1, CCR7, THOP1, RAB11FIP1, TIFA, WSB2, THYN1, FGD6, RRP12, GSS, EREG, MEF2B, GPRC5B, PRKG2, ICMT, EEF1A2, SAMD12, DNAH6, SLC38A12, NAGLU, YRDC, MRPL12, ATAD3A, DDX59, KLHL8, PPP1R3F, EPS8, ZXDA, SLC25A33, PHF21B, C1QBP, UVRAG, RPUSD3, RASAL2, RPP40, GCH1, SLC7A11, OPTN, TXNRD1, IL36G, RPS6KA4, NECTIN2, HRH1, GFER, TMEM120A, SPHK1, PNO1, PKN3, NPM3, BCAR3, PRSS16, SLC41A1, GUK1, HAGH, PDIA5, SLC9A5, TXNL4A, SEMA6B, CTSA, MSANTD3, TMEM171, NOLC1, TNS4, YJEFN3, EPHA2, MIEN1, HTR2A, YAF2, GDAP1L1, RNF43, CNTNAP1, NOL6, CMTR2, PLAGL1, KCTD13, L3MBTL2, NXT1, SCG5, MED28, SRGAP1, PROCR, FHDC1, IER3, YARS1, DUS2, ECM1, VAC14, ERLIN1, ARHGAP44, TINAGL1, CAMKV, DHPS, GTF2H4, ATP6V0C, BCL6, MAN2A2, SAXO4, PHOSPHO1, P2RX3, LRRC24, VPS8, RECQL4, GTPBP4, CIAPIN1, LRRC4B, SOX9, FGFRL1, ATF6, UTP23, ATP6V1B2, CLPP, HHIPL1, PRPF40B, RAE1, KCNAB3, LIMK1, TRAPPC10, BTG1, ITK, TNNT2, ACSBG1, TLCD2, TYRO3, IFRD1, RFLNB, CSRNP1, LGI2, CDK20, CNNM4, SEC11C, ACCSL, IGF2BP2, VPS37B, BOP1, ABI3, HILPDA, CYFIP2, CFAP74, DCUN1D4, PTPN22, EEF1AKMT4, SEMA3G, KLC2, INIP, WDR46, CRYBA4, DUSP6, ABCC4, COL17A1, BPNT1, ARV1, LRRC8B, FERMT3, UFSP1, TMEM154, CTSL, ASNS, HMGA1, GRTP1, SLC67A2, SYT17, MTRES1, PCID2, ABL2, SERP2, LAPTM4B, NOL9, TRAPPC2L, TBL3, SLC41A3, CFAP298, CDPF1, ATP6AP1, CHCHD1, AFG3L2, ARL11, CAMK1, DAB2, SLC39A11, MCOLN1, HSPA5, SPRY4, RHBDD1, FAM110C, TMEM126A, TAF6L, ITGA5, STK39, LPCAT4, NUFIP1, GML, SIRAL1, HK2, RAB37, COQ5, PDXP, SPIRE1, SLC30A3, TRIB3, SLC15A4, PRMT3, NT5DC3, UBAP1, UNC93B1, DERL1, LCP1, TSFM, RRP9, MYL6B, UTP25, KCNH2, DDX41, TSKU, EFNA1, CDH5, CTH, HEPHL1, LPIN2, BYSL, POLR1E, CHCHD10, SLC35B1, S100A3, ADAM8, SCAMP1, DDRGK1, MANF, SIX4, POGK, FOXK2, FLCN, FURIN, SLC25A39, SLC29A2, FAT2, GDNF, COL6A5, PRDX5, TMC6, PSMC2, CD300A, HSPE1, TCIRG1, SLC25A25, PDE1B, ACOX2, CIART, MARS1, JTB, STAC3, GPATCH2L, HEATR1, MYOM2, GRHL1, ABCC1, PLPP2, TGFB1, NYAP1, FAM53A, THAP4, BRF2, EIF1, LAS1L, HOOK2, HTRA2, ELMO1, AKIRIN2, HSPA4L, TDRP, IL11, SLC14A1, GTPBP6, NUPR1, STAM, RCC1L, ZC3H10, RASSF5, SEMA6D, GLUL, SDHB, SLC2A1, SQSTM1, PIP4K2C, DCUN1D3, LGALS8, DNAH2, RCOR2, TXN2, RRN3, COA7, GARIN1A, PAX8, MREG, HSPH1, NOMO1, SLC35H1, UNC45B, CD177, DLGAP1, MYLK2, CLN5, SNX30, PSMD5, TGDS, MARK1, ARHGAP45, FOXN1, PPP5C, IL18RAP, HOXB2, MAMDC2, EIF6, VAT1, NOP9, BATF3, SPTBN4, TBCEL, STARD5, SMG5, TMEM38B, DNAAF5, GSTA3, RHPN1, PPIE, ZSWIM7, MIB2, HPDL, PSMD11, BAIAP2L1, FABP4, LRRC27, WFDC3, CLDND1, PTTG1IP, UCKL1, NHLRC2, ACADL, BAG1, NR2C2AP, ATP6V0B, GJA1, COASY, MXD1, GALNT11, DOCK9, MINK1, KCNJ12, UBE2T, POLR3E, PKP3, CHEK2, BBLN, ABHD3, EID3, NDUFAF5, MAFA, FAM50A, FOXL1, PIK3R5, DHRS3, DISP2, FER1L6, TMEM120B, OTUD3, SMIM26, TENM4, SNX22, SIL1, WBP2, SHF, DUSP3, NPLOC4, PSMB6, SLC22A23, PLIN2, PGAM5, ELFN2, PDIA6, PI4K2A, CCT7, ICA1, NGDN, SURF2, CERS3, RAI14, PWP2, ARL4C, IL33R, NABP2, THEM6, SACK1E, OTUB1, HSDL1, POLR2G, SEMA4D, RAN, FOXC2, SLC6A9, PACC1, KLK9, ADORA2B, PEX11A, ARAP3, LMTK2, GSTO2, DNAH17, NCKAP1L, SLC8B1, BLOC1S2, GOT1, ERN1, OBSCN, UPP1, MMP13, CYP1A1, AEN, TMEM158, GREB1, SHMT2, UTP15, GGCT, BLTP3B, RAD23A, PLAUR, DYRK4, NPPB, EIF4EBP1, RGS17, POR, PPFIBP2, PRSS22, MUS81, SDHAF1, LAMC2, BPIFC, RIOX2, TBC1D16, TOP1MT, PADI2, GSTA1, SAP30, GALC, ZFAND2A, PDIA4, GPC1, LRRC59, SGSM3, MACIR, MPI, SLC25A37, NHLRC3, MINDY1, VCF1, ATP6V1F, SEMA7A, DUSP10, SMAD7, RPS6KA2, ADPRH, CHRND, PLEKHA3, EMP2, LANCL3, ANKRD66, COX18, ETV1, CLPTM1, SH2D6, NLRP3, LGALS3, NOCT, DCUN1D2, SLC35F6, PIM1, TNFRSF12A, WDR75, CD93, KLK7, RUVBL2, XDH, CCDC51, NME6, GPATCH3, REEP6, CABP1, LRP8, PTGES, ALS2, WNT9A, OSBPL2, PMM1, PCOLCE2, DNAJA4, RUNX1, HSPA4, ACOT2, NGF, ADI1, SMIM3, ZBTB18, TMEM74, AFG2B, TNFAIP2, HDAC6, AQP8, DERA, CYP2U1, RANGRF, PAQR3, HMGA2, SNRPA1, RITA1, TMEM141, NCEH1, NARS2, SRM, PPAN, PLA2G4A, CYSTM1, MLKL, TCN2, MCRIP2, CHAC1, AQP3, RNF11, LYST, ETHE1, PINX1, KCNAB2, NBL1, ANGPTL2, PODXL, SERPINE1, CLPB, SDF2L1, INSYN1, RHBDL1, SIPA1L3, PSMB3, PIGW, RAP1GAP, THG1L, DYRK3, SEC61B, NPHP4, KCNN4, SLCO2A1, LAMP1, CADM4, NEU1, ANKRD1, ATG16L1, MRPS24, OSTN, AHCYL2, TAFA5, TEAD4, MRTO4, CSTB, RHEBL1, FKBP4, ABCB6, KRTCAP2, ITPRID2, TCIM, TXNDC16, ELMO3, AMZ1, NUDT8, KAT2A, CEP85, OSGIN2, OGDHL
